Paper: PMC9234173 (part 3 of 3)
Source: Rummagene, which extracts columns of genes from supplementary tables. Genes are given as human symbols even where the study used another organism, and not in the table's order.

Column: Table_3.xlsx-limma_sig_deg_Con-vs-IgAN-Tag
Caption: R package was used to identify the DEGs in IgAN, UC and CD ( **Supplementary Table 3**)  Click here for additional data file
Genes (861): ARID5B, NDUFB2, LGALS8, TMSB4Y, AFF1, CYTIP, ZNF41, KBTBD2, SPATA2, NF2, TMPRSS3, SLC12A5, UQCR11, IFNAR2, MIS12, AGTPBP1, ARHGAP11A, FNBP4, RPSA, ADCY9, TARBP1, SCNM1, GPR25, RPL9, GRAMD1C, MTMR12, CSF2RB, ZCCHC8, SMPD3, HNRNPA1, EXO5, UBL5, CTPS2, S100A10, CCL22, PIWIL1, HSD17B10, NR1H4, KCNIP1, BMERB1, ACTB, ATG10, RFPL1, CDA, MED17, SEMA3G, ADNP, SOX3, ACTR3, GSTO1, WDR37, GAD2, FUT6, THUMPD1, LRRC14, FN3K, ROR1, EPN1, CCL2, AANAT, CFP, PHGDH, COQ3, PUM2, CFAP298, UTP11, LIPE, OPN3, CAMP, ACTR1A, IARS2, TRIM22, ADO, FDPS, RPL13A, NFATC4, CKLF, MACO1, PRB3, FKBP5, ORC2, FGGY, CPB2, CLCF1, DOP1A, CD4, ACAD10, RALGAPA1, IGHMBP2, POP4, RAB29, TIMP3, TNKS, ZNF85, BCL2L10, SINHCAF, B4GAT1, GRHL2, PHACTR1, SVEP1, SHCBP1L, C3, ZNF365, MEPE, OXSM, INPPL1, PPP1R14B, GPR20, CLDN14, ICOS, TRAM1, EXD3, GPR137B, CELF1, LMAN1, GSAP, EPHB6, FKBP6, APBB3, GABRR1, KCNN4, CMPK1, TPM3, IRS2, GCLC, PUS3, MYH4, HSPH1, CCL25, ADGRB1, RCN2, EXOC1, MAPK8IP2, LCAT, CITED2, HECW1, MUC6, NEB, PELI1, CYP11B2, KCND2, AMELX, EIF2AK3, TMEM243, RASGRP3, ADGRG3, FABP2, CLINT1, ZNF432, IPO5, TRIM31, ADAM10, C6orf120, BRINP3, NUDT7, RPP21, PDCD4, ALG3, HBZ, LIMD1, ZNF675, CST8, RRP1, BLZF1, DLC1, RIPOR2, BCL2L13, LRP3, GCHFR, NACA, PEX5L, MID2, TXNRD1, UBXN4, CD209, AK5, ERCC2, FBXO5, CCNT1, DGCR6L, EPHA1, SPANXB1, MMP8, PTGDR2, CTBP1, OIP5, CPOX, TGFBR2, RAB3B, MATR3, TMEM267, RPS15A, GPM6A, PAM, NUP42, ARHGEF12, FZD4, TRMT11, SSTR2, HUWE1, ZNF749, ZFX, MAB21L1, NCR1, SPARCL1, RIPK1, ZFHX3, COMMD4, ANXA7, RNASEH2A, ZNF80, NECTIN2, NARS1, CAPZB, P2RY4, TRPC6, COL8A2, RPS9, TXK, MRPL57, CILP, CAB39, RAB6A, ELF2, NDFIP1, ZNF473, TPST1, STK26, DPEP1, RGS9, ENPP4, ZSCAN5A, MAPK6, PLEKHA6, ZNF813, MMP9, DHX15, MAPRE1, LAMP3, MCHR1, CTNNB1, CGA, SS18L1, RGPD5, PRKAR1A, TEAD1, PFDN5, TBC1D16, CLIC4, SKAP1, ALOX5AP, HABP2, TCEA1, SREK1, SIM2, CCDC71, ARID1A, IL12RB2, LGALS1, ADIPOQ, NALF2, SCML1, RBBP4, EPCAM, GPATCH1, SIDT2, CYCS, DOCK9, SURF1, IL12B, UBE2A, SCAF8, CRIM1, FOXO3B, NUFIP1, COG4, ZNF214, CBL, HRH1, ELAVL3, BACH1, PSMG2, DPEP2, DOC2B, CNGB1, ZIC3, COQ8B, CGB1, LEMD3, GLA, FRZB, XPNPEP1, MTCL1, SUCO, EPM2AIP1, KDM4A, BICD1, CYBA, HAUS6, PRKRA, RTN4, INSRR, SPTLC1, PIAS3, DDX21, MFSD6, BZW1, COL7A1, NONO, DDX60, KAT2B, TMEM156, CD86, MAN1A1, GSDMB, CRYGD, DEK, JRK, PXDC1, FADD, GATD3, KIF2A, PAPOLG, HMGCR, ZNF556, XPNPEP2, CCN6, LRRC8D, U2SURP, CASD1, CCDC6, GRAP2, RBM12B, DYNLT1, KDM3A, PSMD10, UPK3B, NCKAP1, GPSM2, WWP1, ARGLU1, NDUFA10, ITGA6, AFG3L2, MEIS2, IMPA1, TOB1, SACM1L, C1RL, JAK2, PLPP1, GLRA3, SFTPD, RBBP6, NR2C2, CP, MOAP1, DEF8, MEX3C, RCOR3, ZFR2, ZMPSTE24, ELMO2, URM1, DRC8, MTNR1B, CCNG2, PIK3R3, NBEAL2, RNF139, KLHL36, ANGPTL4, STX5, LILRB5, SYPL1, PDE12, CCNB2, RETN, HSPD1, GABRG3, GP5, PPP2CA, ANKRD10, PPAN, IL15RA, TOPBP1, TP53TG5, ITGAV, PDCD6IP, PPP1R17, ARMC1, MAML3, CLEC2D, NSUN7, ARVCF, OCM2, PIP5K1B, HSPA13, LST1, DBR1, C11orf58, CA3, CHERP, UBE2G1, ZZZ3, LMNA, ATP5IF1, PLD3, IRF2, CDX1, ARID4A, MAP4K5, CRYGB, LAD1, RBFOX1, SERINC5, OXCT2, TGIF1, NXF3, AUH, IGFLR1, LAIR1, DHRS12, TMEM41B, SGF29, LDAF1, SPATA2L, H1-10, HDAC2, TMEM106B, DYRK2, DCAKD, BLM, THAP10, CHMP2A, ISG20, PSIP1, RAP2B, NT5C1B, GMFG, MCCC2, UBE2M, CCR10, MSH2, ANGPT4, GRAMD2B, PRKACA, L2HGDH, WBP1, SH3YL1, PRDX4, CBFA2T2, SOX12, DAPK2, NKX2-5, TRPV4, TMPO, CDH5, PRPF38B, PEPD, CDC42EP1, XCR1, MPHOSPH9, DBT, MTDH, TOP6BL, DRC9, IL10, LRPPRC, TREM1, KNL1, UBE2E3, CCNJ, SIRPB1, THY1, TCOF1, S100PBP, FLOT1, RANBP2, CDH18, SRY, GIMAP6, EDC4, EP400, LALBA, TRIM68, PLEKHF2, LCE2B, PYCR3, EML4, RNF138, RNF111, PMEL, GCH1, KLF9, NAA16, KPNA2, PALB2, SCRG1, SRPX, ATP10D, LSM14A, APCS, H2AC14, TAS2R14, ERI3, CFAP45, PNISR, LSM8, C5orf22, SNAP23, PTPN2, APOL2, ALG6, CEP170, YOD1, RPS6KA3, ANXA9, MYO19, OGT, EIF4A2, EXTL3, TRAPPC6A, ITK, DAPP1, PCDHA2, INVS, SERPINA4, PLEKHJ1, PRDM14, RRP1B, ARID4B, SLC6A5, HOXB6, GPR32, CCDC91, TST, CDON, CYTH2, GTF3C4, ZNF223, MON2, NDUFA2, GLTP, PTPRB, HBE1, SUGCT, MAGI2, SAR1B, PYCR1, ABAT, RCHY1, MMRN2, POU1F1, NUP62, RBM19, SIRT7, TMEM123, RPL41, BFSP1, TMEM183A, MVD, CDCA3, ANXA13, F3, FCGRT, LYPD3, DHRS11, ZCCHC24, SRBD1, GCC2, WDR44, OAT, MT1HL1, MICU2, MAGI1, SPANXC, ITSN2, VSIG4, AMIGO2, E4F1, IARS1, ABCF1, GJC1, SNUPN, CABP2, YWHAQ, SEPTIN7, SKIC8, ATP5MF, SLC6A2, IL17RB, SLCO5A1, DRP2, MPHOSPH10, RBM28, RTF2, FHL1, MYBBP1A, RAB23, WFDC1, KRI1, FABP3, GAS2, NPTN, CPED1, ALDH1A1, ORMDL2, NPFFR1, AHSP, COX6A1, SLC10A3, OSTF1, CD24, ZNF16, TNFSF14, PIK3R2, TAOK2, ZWILCH, SHQ1, RPE, SCAMP5, SLC38A2, TNFAIP8, OR2B6, A4GALT, HDAC9, ATP5MC1, DNAH17, RPL24, RAB3A, MVP, SIKE1, USP5, GPR63, IHH, TRAF3, C5orf15, DARS1, PEMT, TPH1, RNF43, SLC6A16, TOMM20, ZNF12, LUC7L2, SQSTM1, MEP1B, INSL3, RNF17, OXSR1, TSPAN3, TRIM5, EGR3, FAM163A, MYBPH, MEAF6, MOBP, SGCE, CRIP1, KIAA1614, SLC2A4RG, INSIG1, PTGER1, MRPL41, PDE8B, ERBIN, GTF2H3, INTS13, UNKL, PPP1R2, S100A12, VAV3, FZD3, GOLGA8N, ZNF442, CDK5, IFNA21, GABRA3, CYTH3, SLC39A6, DCK, SURF2, SMPD1, ZNF165, DOK3, DNTTIP2, PTEN, POLDIP3, CA6, ARF4, CHRNA10, SMYD2, IL6, SH3BGRL, P2RY6, POU6F1, CELA2B, LTB4R2, HSPA6, VENTX, SFPQ, PAX6, TMEM144, FASTKD1, UBE2O, SNRPC, DAZ1, TRPC4AP, BIK, PNPLA4, DTX2, FANCL, DYSF, GALNT7, SREBF1, TOP2B, PRR14L, RABEP2, ZBTB11, TPSB2, MGAT2, PROS1, PLN, SND1, CDKN1A, USP6, DDX5, PDE1C, RFNG, TM4SF5, FAM184A, LMBRD1, TM7SF3, BPNT1, REEP4, SYT5, PTPRO, SLC25A51, NUP153, BSPRY, ANKRD12, EEF1A2, CLCC1, IL1A, ORC5, ZNF354A, DYRK1B, USB1, TAS2R7, TENM3, PNRC2, LUC7L3, CCDC9, HEPH, POLR1B, SSX3, CRY1, PJA1, SCNN1B, ANKRD17, PDLIM5, MARCKSL1, DAGLA, DEPDC1, RLIG1, STK38L, SCPEP1, DHX32, GK3, RAB11FIP4, NDRG3, GOLPH3L, TES, ALCAM, CLIC1, PLIN1, NUP188, IP6K1, PTGER2, ABCA7, COL14A1, TLR6, RBM8A, VPREB1, CARTPT, AKAP17A, DOCK10, LARP1, TGIF2, HEATR3, TSN, MEF2D, LHFPL6, RAB40C, AMDHD2, ZNF611, ZNF507, ZFP36L2, ZSCAN18, FCMR, MTRF1, DCP2, CDK2AP1, IFIT5, SLC26A2, STK17A, TRIB2, QTGAL, MAT2B, SMARCA5, KBTBD4, MYH13, TSNAX, PAIP1, CCN4, POLR2J, ST3GAL5, CSRP2, AKR1C2, GCOM1, IFI44, PIK3C2B, DGKB, LDHC, ALKBH1, AGL, CAPN15, KDM3B, HNRNPH1, ARF6, EDA, RNF141, GRPEL1, ABCA5, METTL8, PDXK, GRIK2, SMUG1, GIMAP1, TLR2, NAGK, FUBP1, LMAN1L, SLC30A10, MTRR, MT1G, AIFM1, RAB33B, DFFA, TRIM34, HAMP, FLI1, RETSAT, CASP8AP2, SRSF2, TSSC4, SLC25A24, CACNG2, VIPR1, IFT54
